Paper: PMC7611463 (part 3 of 7)
Gene lists read by software from the paper's tables and supplementary files (Rummagene). Names were converted to human gene symbols, whatever the organism studied; row order is not kept.

Column: EMS127617-supplement-supplementary_table_1.xlsx-64_cell_types_signatures_txt-Unnamed_29
Caption: T-cells, and T-cell subpopulations with intermediate functional states as well as T regulatory Cells (**supplementary table 1**)
Genes (189): ACAP2, ADAM20, ADAM21, ADAMDEC1, ADAT1, ADI1, AP1M2, ARHGAP15, ARHGEF15, ASAP2, ATP1B4, ATP6V1H, BCL2L11, C1R, C1S, C2, C6, C8A, C8G, CCDC198, CCL18, CCL8, CD93, CDC14A, CEP250, CLDN5, CLEC1A, CORO2A, CRTAM, DNASE1L2, DOLK, DPP6, DUSP2, EDA2R, EFNA2, EIF2B2, EPN2, ESD, FABP6, FAM193B, FCRL2, FGF8, FGR, FIBP, FLNC, FMO2, FNBP4, FSHB, FXYD3, GDF10, GGA2, GPR171, GRIA2, GTF2H1, GZMH, GZMK, GZMM, H2AX, H2BC17, H3C1, HCK, HDLBP, HES2, HIF1A, HMBS, HOOK2, HOXA7, HRH4, HSPA4, HSPA6, ICOS, IFI16, IFI6, IPO5, ITGAE, JOSD1, KARS1, KCNJ1, KCNJ5, KCNMB1, KCNQ3, KDM3A, KDR, KIF20B, KIF26B, KIF2A, KRT2, KRT5, LAMB4, LAMP1, LEMD3, LEP, LGALS1, LYL1, MAPK13, MEA1, MEST, METTL9, MGST3, MIP, MRPL12, MSL3, MYBPH, MYCT1, MYH2, MYH7, NAGPA, NCAN, NCK2, NFKBIL1, NFRKB, NGLY1, NNAT, NOVA2, NPLOC4, NUCLEOLIN, NUDT9, NXF1, OSBP, OSM, PAX5, PFDN1, PGK1, PGLYRP1, PIK3CG, PIKFYVE, PLXDC1, POLE2, POLR3E, POU2F1, POU4F2, PRDM4, PRKG2, PRPSAP1, PSMA2, PTGER1, PTGER3, PTGIR, RAB1A, RAB25, RAB3D, REC8, RNASE2, RNASE3, RPS21, S1PR2, SACM1L, SEMA3F, SERP1, SERPINB5, SIGLEC8, SIPA1L3, SIT1, SLC1A2, SLC29A1, SLC6A13, SLTM, SMG5, SNUPN, SNX17, SOX14, SPAG16, STX4, SYPL1, TAOK3, TBX5, TCF21, TMED9, TNFRSF4, TNK1, TNKS2, TOP2B, TPO, TRAT1, TREM1, TROAP, TSPAN32, TXNDC9, UBP1, UGP2, USP4, VIM, VPREB1, WDR18, WDR43, WDR45, ZAP70, ZNF324B, ZNF609

Column: EMS127617-supplement-supplementary_table_1.xlsx-64_cell_types_signatures_txt-Unnamed_30
Caption: T-cells, and T-cell subpopulations with intermediate functional states as well as T regulatory Cells (**supplementary table 1**)
Genes (185): ACAP1, ADAM18, ADAM21, AFF2, ALG5, ASTE1, ATP6V1H, C1S, C2, C4BPA, C8A, C8B, CACNA1G, CCL1, CCL22, CD180, CDC14A, CDHR1, CGGBP1, CHST5, CIAPIN1, CLCA4, CLEC3B, CLEC4E, CNKSR1, COPS2, COX7A2L, CUL7, CYLC2, DIDO1, DPAGT1, DPEP2, DUSP11, EBF2, EIPR1, ELOC, EMCN, EPHA3, F2RL2, FABP3, FABP7, FAP, FBXL8, FN1, FNTA, FOLR2, FPR2, GCNT2, GGNBP2, GJB4, GLT8D1, GMIP, GOLGA3, GOLGA4, GPATCH8, GPR171, GRID2, GZMA, GZMM, H3C3, HAND2, HAUS3, HEYL, HIC1, HIF1A, HIPK1, HIVEP3, HLA-DQA1, HMGB2, HMOX2, HOXA10, HRH4, HSPA4, HTR2B, ICOS, IDE, IFI27, IKZF1, IKZF3, IL26, INTS5, KANK3, KCNJ14, KCNJ5, KIF22, KLC1, KRT19, KRT6A, LAIR1, LCN1, LSM14A, LTBR, LY6D, LYL1, M6PR, MAP2K1, MEFV, MFAP4, MLC1, MLLT1, MMRN1, MPHOSPH6, MRPL24, MS4A4A, MSR1, MSTN, MTHFR, MTMR2, MTR, MYF6, MYH6, MYL1, MYL6, NCK2, NCR1, NMUR1, NPY, OMD, P2RX1, P2RY13, PABPC3, PCGF3, PGR, PKP1, PLCB2, PLEC, PLXDC1, PLXNB3, PRG2, PRKCB, PRMT3, PRSS8, PSMA4, PSMA6, PSMB7, PTGDR, PTRH2, RAB8A, RALA, RARA, REC8, RENBP, RNF121, RPL5, RPRD2, RPS11, RPS3, RRAS2, S100A14, SCNN1D, SEC61A1, SERPINA6, SETD1B, SH2D3A, SHC1, SLC17A4, SLC35A2, SLC39A1, SLC66A1, SLC6A12, SORCS3, SPAG9, SSR2, STAP1, TBX21, TERT, THAP10, TKTL1, TMEM40, TNFRSF13B, TNFRSF4, TRADD, TRAT1, TRIM27, TRIM32, TRIOBP, TTLL5, UBASH3A, USF2, USP36, USP6, VWF, ZAP70, ZNF200, ZNF35

Column: EMS127617-supplement-supplementary_table_1.xlsx-64_cell_types_signatures_txt-Unnamed_31
Caption: T-cells, and T-cell subpopulations with intermediate functional states as well as T regulatory Cells (**supplementary table 1**)
Genes (184): ADAT1, AHCTF1, AKAP6, AP1M2, ASTE1, B3GNT3, BCAS2, BCL10, BTN2A1, C1orf116, C4BPA, C4BPB, C8B, C8G, CAND2, CCL23, CCL7, CD93, CDC14A, CDO1, CFH, CIITA, CLCA2, COMMD9, COPS6, CXCL9, CYP2A7, CYSLTR2, DDX31, DNAJB1, DRD4, ESS2, EXOC1, F9, FABP6, FBLN2, FGB, FGF9, FOXP3, FPR2, FUBP1, FXYD3, FXYD7, G6PC1, GABPA, GDF10, GDF5, GGA2, GIMAP6, GJB1, GMPPA, GNLY, GREB1, GRIK1, GRSF1, GZMB, H3C1, H4C3, HAND2, HCK, HIPK1, HLA-A, HOXA11, HPS1, HRC, HRH2, HS3ST2, HSPA8, HSPB6, IARS1, IFI35, IL2RA, IRF4, ITGB1BP2, KCNK13, KCNQ4, KDM6B, KDR, KIF3B, KIFC3, KLHL3, KPNA2, KRT6B, KTN1, LAMP1, LEPROTL1, LGALS1, LIMS1, LIN7C, LONP1, LTB4R2, LTC4S, LYL1, MAP3K3, MAPK3, MCHR1, MEFV, MEIS2, MGP, MLC1, MMP17, MMP19, MMP25, MTCH1, MYH1, MYH7, MYL12B, MYL2, MYL6, MYO16, NAA16, NARS1, NCK2, NDFIP1, NDUFA8, NFATC4, NMI, NPTX1, NTRK1, OFD1, OGN, P2RY10, PAFAH1B2, PAK2, PCDHGA11, PGK1, PIK3CG, PNMA2, PNOC, PRDX4, PRDX6, PRG4, PRKCB, PSMC5, PTGIR, PTPN4, PVR, PYGM, RAB14, RAG2, RENBP, RGS13, RHD, RPL15, RPS16, RPS24, S100A12, S100A2, SCAMP3, SCARF1, SERBP1, SIT1, SLAMF8, SLC11A1, SLC12A4, SLC17A1, SLC30A4, SLC35A2, SLC6A13, SNPH, SNX2, SOX18, STAP1, STARD7, STK11, STX18, TBC1D13, TBC1D17, TBX21, TMEM39A, TMUB2, TRAF3IP3, TRAT1, TREM1, TRPM3, TSPAN32, TYROBP, UBAC1, UBN1, VPREB1, WNT2, XPNPEP2, ZNF207, ZNF629

Column: EMS127617-supplement-supplementary_table_1.xlsx-64_cell_types_signatures_txt-Unnamed_32
Caption: T-cells, and T-cell subpopulations with intermediate functional states as well as T regulatory Cells (**supplementary table 1**)
Genes (178): AKR7A2, ANGPTL7, ANKRD55, ARFRP1, ARPP21, BAG2, BMP10, C4BPB, C5, C8G, CAND2, CCL7, CCL8, CD244, CDC14A, CDC40, CEBPA, CIRSR, CLEC1A, CNKSR1, COG2, CYP2C19, DHX16, DHX32, DLEC1, DNAJA1, DPY19L4, DRD5, EDC4, EIF6, ELOC, ERAL1, F13B, FAM76A, FBN1, FBXL7, FBXL8, FGF12, FGF9, FGFBP1, FN3K, FOXC1, FOXP3, GALR1, GCC1, GK, GLUD1, GPR137, GPR171, GPR3, GRIA3, GRM1, GZMK, HADHA, HAMP, HDLBP, HERC1, HK3, HLCS, HNF1B, HOXB2, HSPA8, HYAL2, ICMT, IDH3B, IFT46, IL17RC, IL21R, IL2RB, ISLR, KCNN3, KDELR1, KDM3A, KEL, KLF1, KRT14, LAMP1, LDHB, LILRA1, LUZP1, MAP3K9, MBOAT7, MGAT5, MLF1, MLH3, MMP19, MNDA, MPL, MRTFA, MS4A4A, MS4A6A, MSR1, MTF1, MYH2, MYL1, MYL11, MYL3, MYLK, NAP1L4, NCK2, NDUFA8, NDUFS8, NEDD8, NFKBIL1, NHEJ1, NRBF2, NSMAF, NUBP1, OSBP, P4HB, PAPPA2, PCDH8, PHF20L1, PIK3R2, PLCB2, PLCL1, POU2F2, PRMT5, PRPSAP1, PRSS8, PRTN3, PTPRA, PWP1, RAB25, RALA, RB1, RBBP7, RELA, RIC3, RNASE2, RNF41, ROBO4, RPP38, RPUSD2, RRM1, RXRB, RYR3, S100A8, SASH3, SCAMP1, SERPINA6, SERPINI2, SIPA1L3, SLAMF1, SLC66A1, SMAD2, SMAD5, SNRPF, SNX17, SNX2, SOX15, SP110, SPIB, SRRM2, STX4, TBX21, TCF20, TCL1A, TCL1B, TMEM70, TNFSF18, TNPO1, TNXB, TRADD, TSPAN1, TYROBP, UBA3, VAMP8, VPREB3, XPNPEP2, YAF2, YIPF1, ZBTB11, ZFPL1, ZMYM4, ZNF197, ZNF750, ZNHIT6

Column: EMS127617-supplement-supplementary_table_1.xlsx-64_cell_types_signatures_txt-Unnamed_33
Caption: T-cells, and T-cell subpopulations with intermediate functional states as well as T regulatory Cells (**supplementary table 1**)
Genes (176): AAK1, ABCF2, ABTB2, AGAP2, AGFG1, AGK, AKR1C4, AMOTL2, AMZ2, AP1M2, ARHGAP15, ARPP21, ASTE1, BAG2, BCL2L10, BUB3, C5, C8A, CAT, CCL24, CDC14A, CDO1, CFI, CGRRF1, CLIP1, COPS2, CORO7, CUEDC2, DAPK2, DCC, DEF8, DENND1A, DLEC1, DMAC2, DNASE2B, EBF2, EMCN, EMILIN1, FAM107A, FBXL7, FCN2, FGF12, FGF14, FGF6, FGFR1, FOXD1, FRS3, FST, GDF9, GMNN, GMPR, GNL3, GPR4, GRM7, GSG1, GZMM, H2AX, HAO2, HAS1, HCK, HDAC1, HDAC5, HLCS, HOXB3, HRH4, IDUA, IFIT2, IFNG, IL21R, IL26, IL2RA, IL4, JRK, KIAA1614, KIF22, KLRG1, KRT16, KRT6C, LAMP1, LAX1, LILRA2, LRIG2, MAN2A2, MARCO, MC4R, MGMT, MIOS, MLLT3, MMP19, MNAT1, MOCS2, MPZL2, MSR1, MTHFR, MTO1, MUC6, MYH6, MYL2, MYO1F, MYO9B, MYOG, NARS1, NCK1, NDUFB3, NDUFB6, NDUFC2, NOTCH4, NPY5R, NR2F2, NUMB, OMD, OXTR, P2RX1, PCDH12, PCDHGC3, PLXNA2, PODNL1, POLQ, POLR2A, POU2F1, PRDX1, PRKCB, PSMB7, PSMD9, PTPN6, PTTG1, PZP, QRSL1, RAE1, RANGAP1, RASIP1, RBM19, RFC2, RNASE3, RNGTT, RRM2, RUSF1, S100A14, S100A2, S100A9, SCAMP1, SDHB, SGSM2, SH2D1A, SHANK1, SIGLEC1, SIRPG, SLC18A2, SLC25A14, SLC35A2, SLC38A3, SLTM, SNX3, SPEG, SPIB, SPINT1, STIL, STUB1, STX18, SYPL1, TBC1D16, TERT, TEX264, TFAP4, TMEM50A, TNFSF18, TRA2B, TRADD, TRAF3IP3, TRAT1, TREM1, TREML2, TTLL4, TYROBP, UBE2D1, USP5

Column: EMS127617-supplement-supplementary_table_1.xlsx-64_cell_types_signatures_txt-Unnamed_34
Caption: T-cells, and T-cell subpopulations with intermediate functional states as well as T regulatory Cells (**supplementary table 1**)
Genes (175): ABCA6, AFTPH, AMZ2, ARHGAP17, ARHGAP33, BAG2, BTNL8, C1orf116, C8A, C8G, CCL4, CCL7, CCR9, CD84, CEBPA, CNKSR1, CPB2, DLEC1, DNAI2, DNAJB14, DPEP2, DPP6, DSTN, DYNC2I1, ECD, EMCN, EPCAM, FCF1, FGF14, FGG, FIP1L1, FKBP2, FOXC2, FRS2, FRS3, FTO, GABBR1, GABRA1, GIMAP4, GNAL, GNAT1, GPR171, GRIK3, HAUS3, HDLBP, HIC1, HINT1, HIPK1, HK3, HLA-A, HMGN4, HNRNPUL1, HOXA3, HOXB6, HRH4, HSPA6, ID2, IFIT1, IGFBP2, IL10RA, IL3RA, IL5, JMJD6, KALRN, KIF2A, KLRD1, KRT17, LGALS1, LILRB1, LPAR3, LZTR1, MAPK12, MAPK13, MARCO, MAX, MBD4, MED6, MFN1, MGAT2, MGST3, MKRN2, MN1, MPO, MSL3, MSR1, MT2A, MYH1, MYH7, MYL3, MYL6, MYOZ1, NACA, NCF4, NDFIP1, NDUFS2, NDUFS3, NDUFS8, NOTCH4, NPPA, NRAP, NUFIP1, NUSAP1, NXPH3, OGN, OSM, OXA1L, P2RX7, PAK2, PAPPA2, PAX5, PCOLCE, POLR3E, POU3F1, PPP1R13L, PPP3R1, PRDX4, PRELP, PREPL, PRTN3, PSMC5, PTPN7, RABGGTA, RBM34, RIBC2, RNASE2, RO60, RPL5, RRH, S100A8, SAMSN1, SERPINA6, SF3B4, SF3B5, SIGLEC8, SIRPG, SLC25A44, SLC66A1, SMAD2, SNRNP70, SNUPN, SOX15, SOX18, SPATS2, SRC, SRP9, ST14, STARD7, STIL, STX4, SYPL1, SYT11, TAOK2, TCL1B, TLL2, TMEM147, TMEM39A, TMEM39B, TNFSF14, TPO, TRADD, TRAF1, TRIP11, TSHB, TSPAN13, TXNL1, UPK3A, UQCRC2, WBP11, YLPM1, ZFPL1, ZMYM4, ZNF154, ZNF32, ZNF638, ZNF639

Column: EMS127617-supplement-supplementary_table_1.xlsx-64_cell_types_signatures_txt-Unnamed_35
Caption: T-cells, and T-cell subpopulations with intermediate functional states as well as T regulatory Cells (**supplementary table 1**)
Genes (176): ACBD4, ADAMTS8, AGFG1, AHSP, AKR1C4, ANKRD55, ARHGEF15, ASPN, ATP6V0E1, ATXN7L1, B3GNT3, C5orf15, C7orf25, C8B, C9, CBY1, CCL8, CCR9, CD164, CD200, CDK10, CFP, CHMP7, CNIH4, CNOT8, COL5A3, CPN2, DAPK2, DEF8, DHX34, DLEC1, DLGAP5, DPPA4, DSP, EIF2B5, ELOC, ENTPD5, ESPL1, FCRL2, FIP1L1, FLNC, FN1, GABBR1, GABRA1, GABRG3, GH2, GMIP, GPD1, GYS2, HLA-DPA1, HLCS, HMOX2, HOXB9, HOXD3, HPD, IFIT3, IFT38, IGFBP3, IL10RA, IL12RB1, IL9, ITGAL, ITPR1, KIF22, KLRG1, LAD1, LILRB1, LMTK2, LONRF3, LTB4R2, MAPK13, MCF2L2, MEA1, MIF, MMP17, MMP25, MORC2, MS4A6A, MT2A, MTHFD2, MTIF2, MYBPH, MYH2, MYL1, MYL4, MYOG, NDEL1, NDUFB4, NDUFS5, NDUFS6, NEDD8, NEUROG1, NFS1, NMUR1, NOVA2, P2RX7, P2RY10, P4HB, PADI4, PCDHA10, PDE4A, PDE6H, PDGFRA, PGAM2, PIMREG, PNOC, POLR3E, POMGNT1, POU3F3, PPM1F, PRDM4, PRDX1, PRDX6, PRG2, PSMD10, PSMD8, PTPN6, PTPRC, PYY, RAP1GAP2, RBL1, RFC1, RIC3, RMND5A, RNASE3, RNF41, ROBO4, RPUSD2, RSRC2, RYR3, S100A9, SCAMP1, SDCBP, SELE, SFXN3, SIRPG, SIX6, SKIC3, SLAMF1, SLC13A2, SLC2A4, SLC30A4, SLC30A5, SLC5A7, SMR3B, SOCS3, SOX18, SSB, ST14, STXBP2, TADA2A, TAF15, TERT, TEX12, TFCP2L1, TGM5, THAP1, THAP3, TIMM44, TM2D3, TMEM70, TNFRSF4, TNPO1, TRPM6, UBA1, USP36, USP47, VAMP8, VASP, VIM, WDR6, WWP2, ZIC3, ZNF134, ZNF37A, ZNF750

Column: EMS127617-supplement-supplementary_table_1.xlsx-64_cell_types_signatures_txt-Unnamed_36
Caption: T-cells, and T-cell subpopulations with intermediate functional states as well as T regulatory Cells (**supplementary table 1**)
Genes (176): ACTR1A, ADAM21, AGK, ALG13, ANKRD1, ANKRD55, ARHGAP17, ARMH3, ARPC1A, ARPC5L, ATP6V1F, BAG2, BEST1, C11orf16, C8G, CBY1, CCL17, CD84, CD96, CDC50B, CEBPA, CFP, CLDN14, CPB2, CRP, CRTAM, CRYZL1, CUX2, CYSLTR2, DAPP1, DTL, FAM174C, FBXO21, FCRL2, FMO1, FN1, FZD2, GABRA1, GABRB2, GALR2, GIMAP4, GNA13, GNB3, GNG3, GRIA4, GSTO1, HCRTR2, HES2, HIPK1, HLA-DRA, HNRNPF, HNRNPH3, HNRNPM, HOXD11, HSP90AB1, HSPA6, IBSP, ICOS, IFNG, IFT54, IGFBP5, IL10, IL13, IMPDH1, IP6K1, IRF4, JMJD6, KCNC1, KDELR1, KHSRP, KIF14, KLRB1, KRT6C, LAG3, LAMA3, LAMB4, LAMP1, LILRA5, LONRF3, LZTR1, MARCO, MBOAT7, MLX, MLXIP, MMP19, MMRN1, MRPL17, MSL3, MVD, MYBPH, MYL2, MYL6, NCDN, NCOR1, NEK2, NNAT, NOS2, NRAP, OBSCN, OCRL, P2RX7, PAPPA2, PARP11, PDCL, PDE3A, PDE6A, PDGFRB, PEX14, PFN1, PHKG1, PIK3R2, PKIA, PLD2, PLP2, PLS3, PLXDC1, PNLIPRP1, PNMA8A, PNP, PRDM2, PRKAR1A, PRMT5, PTH1R, PTPN12, PTPN7, PTPRA, PTPRCAP, RAB8A, RALA, RAMP3, RASIP1, RGS1, ROBO4, RPS3, RRAS2, RRP1, RRP15, RRS1, S1PR2, SCAMP1, SCRG1, SCRN1, SEC62, SELP, SERPINA6, SH3GL1, SLC38A10, SLC38A7, SLC49A3, SLC4A1, SLC5A5, SNTB2, SNX1, SOX15, SPATS2, STUB1, TAL1, TAPBP, TBK1, TEC, TMEM222, TMUB2, TP63, TXN, UBA5, UBE2Q1, UCP2, UNC119B, USP10, VTI1B, WDR74, XPC, ZDHHC18, ZFYVE9, ZNF154, ZNF335

Column: EMS127617-supplement-supplementary_table_1.xlsx-64_cell_types_signatures_txt-Unnamed_37
Caption: T-cells, and T-cell subpopulations with intermediate functional states as well as T regulatory Cells (**supplementary table 1**)
Genes (167): ADI1, ADM2, AKR1C4, AKR7A2, ARTN, ASAP3, AURKA, C9, CCL19, CD163, CD93, CDH19, CDKN2AIP, CDO1, CGRRF1, CLDN14, CLEC3B, COQ10B, CORO7, CPN2, CXCR2, CYB5A, DIDO1, DIPK2B, EBF2, FAM168B, FAM193B, FANCI, FOXO4, FSHR, FST, FZD2, G0S2, GABRB2, GABRG2, GALNT8, GATA6, GGA2, GOLGB1, GPATCH8, GPR3, GRM2, HDAC6, HIPK1, HLA-DRB1, HMGN4, HNRNPU, IDUA, IFNG, IGFBP2, IGFBP6, IL10RA, IL12RB1, IL2RA, IQSEC2, ISG20, ISLR, ITGAL, ITGB1BP1, KCNMB1, KIF5C, KLRD1, LAMB3, LEPROTL1, LGALS1, LST1, LTK, LY86, LYPLA1, MAB21L2, MAPK13, MAPK8, MARCO, MED7, MFN1, MRPS2, MRTFA, MRTFB, MYL3, MYO7A, NDUFA8, NDUFC2, NEUROD2, NFATC4, NOTCH4, NPAS1, NT5DC3, ONECUT1, OTUD7B, P2RY14, P4HB, PARP11, PCMT1, PCNA, PCNT, PDCL, PDE6H, PEX19, PGGT1B, PGM1, PLA2G2D, PLCH2, PLN, PLP2, PLXDC1, PLXNB3, POLR2A, POLR2J, POU4F2, PPP1R3A, PTEN, PTGER3, PTPRC, PUM1, PVRIG, RABGGTA, RANGAP1, RASIP1, RECQL5, RIC3, RNF41, RPN2, RPS24, RPS6KC1, RRP8, RRS1, SELPLG, SEMA6B, SIX5, SKIC3, SLC30A4, SLC49A3, SMARCD1, SMC6, SNX2, SNX3, ST14, STAM2, STIL, STX4, SUPV3L1, TMEM115, TMEM185B, TMEM40, TOP2B, TOX4, TPSAB1, TRAF3, TRMT61A, TUFT1, TUT4, UBA5, UBE2O, UBXN2B, UROD, USP7, UTP20, VAV2, VPS53, WASHC5, WDR59, WRAP53, YIF1A, ZC3HAV1, ZNF202, ZNF548, ZRSR2

Column: EMS127617-supplement-supplementary_table_1.xlsx-64_cell_types_signatures_txt-Unnamed_38
Caption: T-cells, and T-cell subpopulations with intermediate functional states as well as T regulatory Cells (**supplementary table 1**)
Genes (168): ADM2, AKR1C4, ANGPTL4, ARHGAP33, ATG9A, BAG3, BAHCC1, BMS1, CA14, CA5B, CABIN1, CBLL1, CCL23, CCR9, CD84, CDC50B, CIAO1, CIRSR, CLCA2, COLQ, COPS7A, CORO2A, CPB2, CRP, CUBN, CUL7, CYP2A6, DCTN6, DNAJB1, DNAJC2, DOK5, DPEP2, DUSP14, DYNLL1, FBXL8, FBXO24, FBXW11, FGD6, FNBP4, FYCO1, GABRA4, GABRB3, GAD1, GATA6, GCC1, GLI2, GMEB2, GP9, GPR137, GPR171, GRB2, GUCA2B, HAMP, HIPK1, HLA-F, HRH4, HS3ST2, IFNB1, IGFBP4, IL10RA, IL12B, IL2RA, IL2RB, IPO5, IRF3, ITGB7, ITGB8, KDELR1, LAG3, LAMA4, LAMC2, LDHAL6B, LPL, LRRC15, LTBR, LY86, LYVE1, MAPK12, MAPK13, MCM10, MCM9, MMRN2, MPL, MRPL17, MRTFA, MRTO4, MYOD1, NCK2, NDST2, NDUFB4, NFE2L2, NNAT, NPM1, NPPA, NSMAF, NUP214, OCRL, OR7A5, OSBPL7, P2RX7, PF4V1, PGAM2, PIK3CG, PKLR, PLD2, PLXDC1, PNMA8A, PNP, POLR2F, PPIB, PPP1CB, PPP1R3C, PPP2R1A, PPP3R1, PRELP, PRKCB, PRMT1, PSMD10, PTGIR, PTPRCAP, PTPRZ1, PURG, PYGM, QDPR, RENBP, RETN, RNASE2, RRM1, S100A11, S1PR2, SCRN1, SERPINA6, SH2D1A, SHISA6, SIPA1L3, SLC17A6, SLC1A2, SLC30A4, SMAD2, SMAP1, SMARCC2, SMARCE1, SMC4, SMC6, SNPH, SPN, SRP9, STK25, STX4, SUV39H1, TATDN2, TCL1A, TECPR2, TOP2A, TP63, TRH, TTLL5, TUB, TXNL4A, UBQLN2, VTI1B, WDR11, WNT7B, XPOT, YAP1, ZBP1, ZNF197, ZNF208

Column: EMS127617-supplement-supplementary_table_1.xlsx-64_cell_types_signatures_txt-Unnamed_39
Caption: T-cells, and T-cell subpopulations with intermediate functional states as well as T regulatory Cells (**supplementary table 1**)
Genes (157): AAK1, ABCC2, ABI2, ACAP1, AGPS, AKAP8L, ALG8, AMOTL2, AP1M2, AP3D1, ARHGEF11, ARTN, ASAP3, ASTE1, ATP6V0E1, BCAP31, BTG2, CASS4, CCL1, CCR10, CD14, CDC14A, CDO1, CENPN, COL14A1, COPS7B, CPN2, CSTF2T, CUL1, CYB5A, CYP2A7, CYSLTR2, DIPK2B, DLEC1, DPEP2, EDF1, EIF3E, ERLIN1, EXOC1, FAM124B, FCRL2, GABRG2, GABRQ, GAD2, GBP2, GCC1, GFI1B, GJC2, GNAO1, GPR65, GRIK4, GRIN1, H2AX, HSPB7, HTR1B, ICOS, IFI16, IGF1, IGFBP5, IL2RB, IL4, IMPDH1, IQGAP1, ITGAL, ITPKB, KHDRBS2, KIAA1614, KIF2A, KRT19, LAIR2, LMAN2, LONRF3, LOX, LPAR3, LSR, LTB4R2, LY86, LYL1, MAN2C1, MAPK3, MARCO, MCF2L2, MMP9, MT3, MTCH1, MTR, MUL1, MYCT1, MYOG, MYOT, NDUFS4, NGDN, NOP16, NOP53, NPPC, NPY, NUDCD3, P4HB, PARK7, PDE3A, PHKB, PHKG1, PLCG1, PLCH2, PLEK, PNMT, POP5, PPIB, PPP1CC, PPP2R2A, PRDX1, PRG2, PSME1, PTGIR, PTGIS, PTPN12, PTPRA, PXDN, PYY, RAB1A, RAPSN, RASL12, RGS13, RNGTT, S100A11, S100A12, SELE, SELP, SELPLG, SEMA6C, SERPINB10, SH2B1, SH3GL2, SIX5, SLAMF1, SLC6A12, SMAD5, SMG7, SNRPF, SPTLC1, SSB, SUMO3, TACC3, TCL1A, TCP1, TFEC, TRAF3IP3, TREML2, TRPM6, TSTD2, TUBG1, UBB, USP15, VPS33A, YIPF6, ZBP1, ZBTB1

Column: EMS127617-supplement-supplementary_table_1.xlsx-64_cell_types_signatures_txt-Unnamed_40
Caption: T-cells, and T-cell subpopulations with intermediate functional states as well as T regulatory Cells (**supplementary table 1**)
Genes (159): ACTR3, AGPAT4, AHDC1, AKR1C4, ANKRD11, ANKRD34C, AP3B1, AP3D1, ARHGEF11, ARHGEF15, ARPP21, ASH2L, ATP6V0D1, BCAP31, BTNL8, C19orf53, CAMKK2, CCL7, CDC50B, CDO1, CDS2, CENPO, CEPT1, CLCA2, CLEC1A, CORIN, CPB2, CTSO, CYP2A6, CYP2C8, DDX31, DENND1A, DNPEP, DOC2B, DOK5, DPEP3, EXOC7, FAF2, FBXO40, FGFBP1, FKBPL, FLRT3, GAD1, GEM, GGNBP2, GIMAP6, GK2, GNG3, GRB14, GRIN2A, HDC, HDLBP, HTR5A, IFI27, IL4, IL5, IPCEF1, IRF4, ISLR, ITGB1BP1, ITGB3, ITK, KCNJ13, KCNMB1, KDM3A, KIF11, KLRB1, KTN1, LOXL1, LRTM1, MAN2C1, MAP3K6, MAPK3, MARCO, MARK3, MBD4, MEN1, MIF, MKS1, MMRN2, MORC2, MRFAP1L1, MYCT1, MYOZ2, NCDN, NCR3, NDUFA5, NDUFS5, NEK4, NETO2, NGFR, NOP56, NOS2, NPTX1, NR2C1, NRAP, NUBP2, PABPC4, PDE4A, PEX19, PHF3, PIK3C2A, PITX3, PNMA3, PNN, PNOC, PODNL1, POLE2, POU2F2, PPP1R3A, PPP2R5D, PRKAR1A, PRKG1, PRPSAP1, PTN, PTPN11, RAB25, RAB3IL1, RALA, RAPGEF6, RB1, RELA, REM1, RER1, RGS9, RPL3L, RRH, RXRB, S1PR4, SELPLG, SEMA6B, SGCD, SGSM2, SH3GL1, SH3GL3, SLC10A3, SLC1A2, SLC35F2, SMC6, SNAPC4, SPIB, SPIN1, SPN, ST7, STRN4, STX4, STXBP3, SYN3, TAF6L, TCL1B, TEC, TM2D3, TNRC6B, TRADD, TRAT1, TSPAN13, UMPS, USP48, ZFPL1

Column: EMS127617-supplement-supplementary_table_1.xlsx-64_cell_types_signatures_txt-Unnamed_41
Caption: T-cells, and T-cell subpopulations with intermediate functional states as well as T regulatory Cells (**supplementary table 1**)
Genes (152): ABCB9, ACAP1, ADM2, AKR1C4, ASH2L, ATP6AP2, ATP6V1F, AXIN1, BAIAP2, BAIAP3, BMP10, CCL7, CCL8, CCR9, CD163, CDCA3, CDK13, CLEC3B, CLP1, COL5A3, CPB2, CPS1, CYP2A6, CYP2A7, CYP2C9, DNAJC4, DPP8, EID1, ELOC, EMILIN1, EPS8L1, FRS2, FXYD7, GABRQ, GAD2, GIMAP6, GNAT2, GNG11, GNL2, GPM6A, GRM4, H4C3, HOXA3, HPSE2, HS3ST2, HSF4, HUWE1, IFI35, IFNA1, IL12RB1, IL18RAP, IL5, JAK3, KANK3, KCNAB3, KCNJ15, KCNMB1, KDELR1, KIF22, KIT, KLHL3, KLRD1, KRI1, KRT10, LEPROTL1, LGALS1, LILRA1, LILRB1, LST1, LTBR, LUM, MAP3K10, MARK3, MKLN1, MKRN2, MMP25, MMRN1, MORC2, MRPL12, MT2A, MTDH, MYCT1, MYO3A, NAA16, NDEL1, NDFIP1, NEFM, NOP53, NPPA, NT5DC2, NTRK3, NUDT9, P2RY10, PABPC4, PAK1IP1, PCDH12, PCNT, PFDN5, PLCH2, PLS3, PLVAP, PLXNB3, PPIH, PPM1A, PPP6C, PPWD1, PRG2, PRM1, PSMB7, PTGDR, PTGIR, PTPRN, PTTG2, PURA, PYGM, QDPR, RALA, RENBP, RGS11, RNASET2, RRS1, S100A14, S1PR2, S1PR4, SACM1L, SERPINB2, SETD2, SGCA, SH2D3A, SIVA1, SLAMF1, SLC18A2, SLC6A12, SMARCD1, SNTB2, SOX11, SPAG16, SPRING1, STAG3, TBX21, TEC, TERT, TFCP2L1, TMSB10, TRH, TSHB, UNC119B, USP19, USP36, VPREB1, ZBTB16, ZNF428

Column: EMS127617-supplement-supplementary_table_1.xlsx-64_cell_types_signatures_txt-Unnamed_42
Caption: T-cells, and T-cell subpopulations with intermediate functional states as well as T regulatory Cells (**supplementary table 1**)
Genes (152): ABCC2, ACAP1, ADAT1, AFG3L2, AGPAT4, AKAP13, AMZ2, ANAPC13, AP1M2, ARPC4, ARPP21, ATP6V0D1, BAIAP3, C1orf116, CCDC25, CCL1, CCL18, CCL22, CCL8, CD101, CD163, CD93, CDKN2AIP, CFH, CLIP1, CORO7, CPS1, CROCC, CRTAC1, CYP2B6, CYP2C8, CYP2J2, DDX50, DEK, DNAJC7, EHMT2, EMCN, EMILIN1, ESYT1, FBRS, FBXL8, FERMT1, FEV, FGF18, FGFBP1, GDF5, GFI1B, GIMAP6, GLMN, GNAO1, GNRHR, GPM6B, GRM7, GSTO1, HES2, HOXA4, IDUA, IGF1, IGLL1, IL12RB1, IL13, IL21R, IMP4, KALRN, KANK3, KCNAB3, KIF22, L1CAM, LAD1, LAG3, LAIR1, LEP, LRRC15, LSM14A, LSM6, LTC4S, LYL1, MAP1A, MAP3K13, MAP3K3, MBOAT7, MMP11, MSH3, MTCH1, MYO1F, MYO3A, NEFH, NFATC4, NUMB, ODC1, PCDH8, PGAM2, PGF, PGK1, PIKFYVE, PLVAP, POLR1G, PPM1A, PPP2R2A, PRKACA, PRKG2, PSMC5, PSMD1, PTCH2, PTGER3, PTPRS, RAB1A, RAD21, RAD23B, RAD51, RAD54L, RALB, RAPSN, RARRES1, RARS1, RBM5, RECQL5, RNF121, RRS1, SDS, SGCG, SIGLEC1, SIT1, SLC9A6, SMARCE1, SNF8, SNPH, SNRNP70, SOS1, SP110, SPIN1, SVEP1, TARBP2, TF, TMEM135, TNFRSF12A, TNK1, TOP2B, TOR1AIP1, TRAT1, TRH, TUBB1, UBA5, UBE2D1, USP10, USP33, VSX1, WDR4, WWP2, ZBTB22, ZDHHC18, ZFP37

Column: EMS127617-supplement-supplementary_table_1.xlsx-64_cell_types_signatures_txt-Unnamed_43
Caption: T-cells, and T-cell subpopulations with intermediate functional states as well as T regulatory Cells (**supplementary table 1**)
Genes (143): ABCD4, ACBD4, ADAM20, ANKRD55, ARHGAP15, ATF6, ATP6AP2, BCAP31, BTN2A1, CBY1, CCL19, CCL7, CCNB2, CD164, CEP350, CER1, CILP, CLDN6, CLEC3B, COPZ1, CORO7, COX5A, CPB2, CRYM, CYP2C8, CYP2C9, CYP3A5, DIPK2B, EIF4E2, EIPR1, ESYT1, EXOC7, FSD1, GALNT8, GNG3, GPR171, GPX5, GRIA2, GUCA1B, HMGXB3, HNRNPA0, HOXA6, HOXB2, ICOS, IFIT2, IL12B, IL13, IL5RA, INPP4A, JMJD1C, JOSD1, KANK3, KCNN3, KDELR2, KLRG1, KTN1, LAIR2, LAMA5, LAMB4, LARP7, LEPROTL1, LILRB4, LIN7C, LRRC36, LST1, LTBR, LTK, LY86, LYVE1, MAN2C1, MAP3K11, MAPK6, MBP, MDK, MED31, MMP28, MPZL2, MSH3, MYOF, NBR1, NCAPG, NDUFB1, NELL1, NKG7, NME6, NPLOC4, P4HB, PCDHA5, PGM1, PICK1, PIK3R2, PLXNA2, POLDIP3, POLR3E, PPY, PSMA4, PSMB7, PSMD10, RAB25, RAB3A, RAB5C, RAD23B, RARRES2, RBM3, RCN2, RFC4, RNF2, RPL3L, S1PR2, S1PR4, SDHD, SDK2, SDS, SELE, SERPINB5, SFXN3, SH2D3A, SIX6, SLC2A4, SOX18, SP140, SPTAN1, SRC, SUMO3, SYPL1, TBX1, THAP1, TMEM40, TNFSF9, TOR1AIP1, TRAT1, TRH, TSR1, TTF2, UBASH3A, UBE2G2, UBXN2B, VTI1B, WDR46, ZBTB22, ZCCHC4, ZNF14, ZNF358

Column: EMS127617-supplement-supplementary_table_1.xlsx-64_cell_types_signatures_txt-Unnamed_44
Caption: T-cells, and T-cell subpopulations with intermediate functional states as well as T regulatory Cells (**supplementary table 1**)
Genes (143): ACSS3, ADAM15, AP1M2, ARFGEF2, ARHGAP33, ARHGEF11, ATF7IP, BAIAP2, BAIAP3, BCL2L11, BTBD7, C1orf116, CALCOCO2, CBLL1, CCL22, CCL8, CD84, CFI, CIAO1, CLIP1, CPN2, CRLF3, CTR9, CYP2C8, CYP2C9, CYP2E1, CYP2J2, DDC, DHRS3, DLEC1, EID1, FGD6, FSD1, FST, FXYD7, GGA2, GNG4, GNLY, GPATCH8, GPR171, GRID2, GRIN2B, HAUS5, HMGXB3, HOXA7, ICOS, IFIT1, IGSF6, IKZF3, IL13, INPP4A, INVS, ITGAL, KCNJ9, KRT10, LCP2, LDHB, LHX1, LILRB4, LMOD1, LMTK2, LY86, MAP2K1, MAP4K5, MARK3, MCM9, MED16, MEST, MINPP1, MITF, MMP26, MNDA, MTO1, MUSK, MYOT, N4BP3, NDUFB2, NEFL, NKRF, NPLOC4, NUP214, NXF1, ONECUT1, OTUD7B, PDCD1, PDE6A, PHKG1, PKP1, PLS3, PNMA3, POU3F1, PRKCG, PRKG2, PRKRA, PRPH2, PSMD1, RAB8A, RAD17, RAG2, RALA, RASL12, RENBP, RGS4, RHAG, RNF6, ROBO4, RPN2, SAMSN1, SDHB, SEC24C, SH2D1A, SIX5, SLCO5A1, SLN, SLTM, SMAD5, SMC5, SNAPC4, SS18L2, SSR2, STAT2, STRAP, SUMO3, TADA2A, TAL1, TCL1B, TEK, TIMCC, TNNT3, TSPAN32, TTF1, TUBA1A, UBA3, UBB, UBE2C, UBE2Q1, USP6, VSIG4, WDR12, WDR74, ZBED2, ZNF35, ZNF471

Column: EMS127617-supplement-supplementary_table_1.xlsx-64_cell_types_signatures_txt-Unnamed_45
Caption: T-cells, and T-cell subpopulations with intermediate functional states as well as T regulatory Cells (**supplementary table 1**)
Genes (141): ACAP1, AKAP6, ATF7IP2, ATXN3L, CCL18, CCL2, CCL24, CCN4, CCR2, CD180, CDKN2AIP, CNOT1, COL14A1, COPS7A, CPS1, CRTAM, CTDSP2, CTNNBL1, CXCL9, CYP2C9, CYP2J2, CYP3A4, CYP3A5, DEFB1, DEPDC5, DHX32, DLGAP5, EMILIN1, FBXL8, FKBP15, FXYD3, G6PC3, GPM6A, GRIK1, GRM6, HOXA10, HP, HRH4, HS3ST2, HS3ST3A1, HSPH1, IFIT3, IFT38, IGFBP2, IKZF1, IL21R, IMPG1, INVS, IPCEF1, ITGAL, ITGB7, KCNJ13, KIF18A, KIF4A, LIF, LILRB2, LIM2, LONP1, LTB4R2, LUZP4, LY86, MAN2C1, MAP3K3, MAP3K7, MARCO, MARF1, MASP1, MEA1, MFAP4, MGA, MIF, MNT, MPHOSPH6, MPZL2, MYBPH, NDUFS6, NOP53, NPPC, NPRL2, PDE6H, PLCG1, PODNL1, POLR2F, POU3F2, PPP1R13L, PPP1R3A, PRDX3, PSMD2, PTGIR, PTPRA, RAB11FIP1, RANGAP1, RAPGEF6, RASIP1, RCN2, RENBP, RGS1, RGS13, RHD, RNASE2, RPAP2, RPL5, RRM1, RYK, SGCA, SH2D1A, SNTB2, SNX17, SNX2, SPATA7, SPC25, SPEG, SPTB, SRC, ST8SIA4, STAB1, TAF10, TBX1, TCL1B, TIE1, TMEM147, TMEM59L, TNFRSF10B, TNFRSF13B, TRAF1, TRPC4AP, TRPM1, TRPM6, TUSC2, UBA2, UBE2O, UMPS, USP39, WDFY3, WDR43, XPOT, YLPM1, ZNF207, ZNF32, ZNF750, ZNF771

Column: EMS127617-supplement-supplementary_table_1.xlsx-64_cell_types_signatures_txt-Unnamed_46
Caption: T-cells, and T-cell subpopulations with intermediate functional states as well as T regulatory Cells (**supplementary table 1**)
Genes (136): ADI1, AIPL1, ALS2CL, ARFRP1, ARHGEF11, ARHGEF15, ARPP21, ATXN2, BCCIP, CCL19, CDK5RAP1, CIZ1, CLDN5, CLEC1A, CLIP1, COL5A3, CPNE6, CRTAM, CXCL12, CXCR6, CYP2C19, CYP2E1, CYP3A5, DCTN4, DDC, DEPDC5, DIO1, DOK2, ELOC, ERP29, FAM193B, FASTK, FST, GATC, GJB4, GRIA2, GRM1, HAMP, HCRTR2, HNRNPA3, HOXA11, HSPB7, HTN3, IER3, IGFBP3, IKZF1, IL26, IQSEC2, IRF4, ITGB7, KBTBD4, KLF1, KLRG1, KRT12, LAG3, LILRA2, LRRC59, LSM1, LTA, LUZP1, MAP3K11, MAP3K6, MED13L, MELK, MEN1, MGP, MLN, MMP8, MTF1, MXD3, MYF5, MYL2, MYO1F, NCAPH, NDFIP1, NKG7, NPTX1, NYX, OR7A5, PARP11, PDCD6IP, PDHX, PDX1, PF4V1, PKP3, PMS1, POU3F3, PPL, PSMB1, PSMD10, PTGIR, PYGM, RAB25, RAB5A, RBM15, RBM25, REC8, RGS13, RNASE3, RNF2, RPA3, RPL4, RPL8, RPRD2, RRAS2, RXRB, SEC16A, SGCG, SLC1A2, SLC6A7, SMAD2, SMAD6, SNAPC2, SPINT2, SSX3, STAG3, STAP1, STX4, TAL1, TARBP2, TBCC, TCL1B, TEK, TGOLN2, TNFRSF4, TNNC2, TRAT1, TRIM45, VPREB1, VSIG4, VTI1B, WASHC4, WDR82, ZBTB11, ZFPL1, ZNF35

Column: EMS127617-supplement-supplementary_table_1.xlsx-64_cell_types_signatures_txt-Unnamed_47
Caption: T-cells, and T-cell subpopulations with intermediate functional states as well as T regulatory Cells (**supplementary table 1**)
Genes (136): ACAP2, AMZ2, ARHGAP15, ARID1A, ARL4C, B3GALT2, BZW2, CABP1, CAMKK2, CCL24, CCL7, CD160, CD93, CEPT1, CFP, CHMP2A, CIAPIN1, CIRSR, CLEC5A, CYP20A1, CYP2C8, CYP3A4, DAO, DEFB1, DIO1, DNAJB14, DPY19L4, DPYS, DYNLRB1, EFR3A, ELOC, FBXL8, FOXP3, FXYD7, GINS1, GRIA3, GRM7, GTPBP4, GUF1, HLA-DPB1, HOXB6, HPS5, HS3ST2, HSPB7, HSPH1, HTR1D, IGFBP5, IRF7, ITIH3, KCMF1, KIF2A, KLK8, KRT19, KRT6C, LAIR2, LILRB4, LILRB5, LSM6, MAGOH, MAP3K10, MED16, MITF, MKI67, MLC1, MLLT1, MNDA, MRPL17, MRPL3, MSL3, MX1, MXD3, MYL7, MYLK, MYOD1, NFATC4, NFE2L2, NTRK1, OMG, PABPC3, PCDH12, PHKB, PKIA, PMPCA, POLG, PPP1R13L, PRSS8, PSMB4, PSRC1, PSTPIP1, RAB11FIP2, RAD23A, RALA, RASA2, RELA, RNF41, RPA1, RPL5, RPN2, RPS3, RPS6KA4, RRH, RRM1, S100A14, SCAMP2, SFRP4, SGCD, SIRPG, SIT1, SLC18A2, SLC2A4, SLC6A12, SMC6, SSR1, STAP1, TAF12, TBC1D5, TBX1, TCF20, TEC, TIE1, TNNI1, TPM3, TRAT1, TRIM48, TSLIG2, TSLIG3A, TSPAN32, TXN, TYROBP, UBASH3A, VPREB3, XPO1, ZBTB16, ZNF134, ZNF629, ZNF780B

Column: EMS127617-supplement-supplementary_table_1.xlsx-64_cell_types_signatures_txt-Unnamed_48
Caption: T-cells, and T-cell subpopulations with intermediate functional states as well as T regulatory Cells (**supplementary table 1**)
Genes (134): ADAMDEC1, BAG3, BCKDK, BCL2L11, BSN, CABIN1, CARS2, CBLC, CCL18, CCL25, CD163, CD164, CD244, CD300A, CDK2AP1, CERT1, CLDN5, CLIP1, COQ2, CTDSP2, CYP2C9, CYP3A5, DDC, DEK, DIDO1, DIO1, DIPK2B, DLK2, DPEP3, DPYS, DYNLT1, EHHADH, EMCN, EMILIN1, EPN1, FKBP15, FXYD7, GDAP2, GIMAP6, GINS4, GRID2, HNRNPUL1, HOXB8, HSD3B2, HSPB7, HTR1E, ID2, IFT27, IGFBP6, IKZF1, ISG20, ITIH4, KHDRBS2, KIF22, LCP2, LILRB1, LLGL1, LRRC15, MAPK12, MAPK8, MLX, MMP7, MNT, MSH3, MX2, NAP1L3, NDUFA10, NFATC4, NFKB1, NKG7, NUCLEOLIN, NXPH3, OCRL, OLFML2A, OSBPL7, P2RY4, PACS1, PADI4, PARK7, PCDH9, PCDHGA11, PCNT, PDLIM1, PITX3, PKP3, PLP2, PLXDC1, PNMA3, POLR1G, PPP2R5C, PROCR, PSMB5, PTHLH, RANGAP1, RAPSN, RNF4, RPL15, RPS6, RRM2, RSL24D1, SCAMP2, SDS, SELP, SGCG, SLC11A1, SLC14A1, SLC6A12, SLN, SNRNP70, SP140, STARD7, TEK, TESK1, TFRC, TJP1, TNNT3, TNPO3, TPSAB1, TRA2A, TRIM32, TROAP, TTF2, TTLL4, TTLL5, UBASH3A, UFD1, UFSP2, UQCRC2, USP36, VPREB3, WBP11, ZBTB17, ZC3HAV1, ZNF593

Column: EMS127617-supplement-supplementary_table_1.xlsx-64_cell_types_signatures_txt-Unnamed_49
Caption: T-cells, and T-cell subpopulations with intermediate functional states as well as T regulatory Cells (**supplementary table 1**)
Genes (131): ADAMDEC1, AGPS, AMZ2, ARFRP1, ARHGEF11, ARL6IP4, ARPC4, ATP6V1H, ATXN2L, C1orf116, C5orf15, CBX3, CCDC87, CD101, CD300C, CDK5RAP1, CELSR1, CLDN11, CLDN5, CLEC4E, CYP2E1, CYP7A1, DIO1, DPPA4, DPYS, EHHADH, EIF3A, ELF3, ELL, FBXL8, FN3KRP, FXYD7, GALR2, GDF5, GGNBP2, GPR137, GPR171, GRIK1, HAP1, HAUS3, HOXB9, HSPH1, HTN3, HTR6, IKZF3, ITGA7, ITGB8, ITPR1, ITSN2, KCNJ10, KLF1, KLHL9, KLK8, LAG3, LILRB4, LIM2, LRRTM4, LTC4S, MKRN2, MMRN2, MORC2, MYLK, MYO1F, MYO5A, MYOF, N4BP3, NCAPH, NCOA4, NDUFS5, NEK2, NFKBIB, NFKBIL1, OGN, PCP4, PDCD1, PDE6A, PHKG2, PLXDC1, PNPLA6, PPM1A, PPP1CB, PRF1, PSMC5, PSRC1, PTPRZ1, RARS1, RNF103, RNH1, RPL3L, RPS19, RYR3, S100A10, S100A2, SAC3D1, SDHB, SELE, SHMT2, SIGLEC1, SKIC3, SLC4A5, SLC5A2, SLC6A4, SOS2, SOX18, SP140, SPARC, SPR, SPTB, STAG3, STIL, TAB1, TDRD7, TIE1, TNXB, TRAF1, TRAF3, TRIM10, TRIM29, TSLIG2, TSTD2, TTN, UBQLN2, UFD1, USP47, VAMP8, VSIG4, VWF, WDR6, WNT16, ZKSCAN5, ZNF639
